Paper: PMC10807170 (part 7 of 11)
Gene lists read by software from the paper's tables and supplementary files (Rummagene). Names were converted to human gene symbols, whatever the organism studied; row order is not kept.

Column: 12864_2024_10013_MOESM4_ESM.xlsx-Alpha_DEGs-Unnamed_15
Genes (1112): NUDT16, MIS12, C15orf40, CHCHD2, MAGI3, SRRT, RNPC3, PCF11, THOC2, NDUFB6, SPEN, CBX1, HSPA9, CDC42BPA, APOC1, PRODH2, CNP, ELF3, ALAS1, PTPN11, SMIM32, DHX29, GHRL, RFX6, P4HA2, HNRNPDL, KCNJ3, KIF21A, RNF20, ZCCHC9, MGST1, MAP1B, ELP5, PNO1, BLVRA, SMAP2, AP3B1, HMGXB3, APLP2, P4HB, SYAP1, VPS13A, NRIP1, SEC63, SRSF5, GRB2, ACAP2, CIAO1, RBM47, UFL1, STMN2, CCDC91, RPF2, RPS8, XRCC5, PECR, IMMT, APCDD1, CWC22, DHX38, DKC1, ABHD5, G3BP1, RNF168, ARPC5, CDH8, ABCA7, CCDC107, DDX27, PGRMC2, USP16, RPS19, ID2, VAMP8, PHF14, EIF4G3, KAT6B, LTV1, GAST, DEPP1, FTSJ3, UQCRQ, ENO1, CWF19L2, DNAJC1, PNRC1, SNRNP27, HNRNPC, ZRANB2, UBTF, SMC3, GOLGA1, PPP1R12A, RALBP1, SMARCA5, RNF8, PER1, CDC42BPB, PSAP, PTRH2, FAM50A, TGOLN2, MIA2, ANKRD36C, NUDC, TMEM176A, PDCL3, CCDC59, OPCML, TRUB2, SF3A3, PDE5A, SF3B2, SUDS3, C11orf58, ZMYND8, CIAO2B, CALCOCO2, ZNF33B, SRSF4, PPIL4, C8orf33, ALCAM, EIF3H, SERPINB1, FRMD4B, PXK, RANBP2, DHX36, RSF1, TMEM196, LSAMP, NASP, ACBD3, KIF2A, XRN2, MCFD2, MED4, NARS1, ERO1B, TRIM24, TACC1, GRIA3, DHRS7, UTP23, DDX46, NEGR1, CRYBA2, NAA35, BUD31, MAN2A1, POLR2G, CHD6, EIF4E2, SURF2, TACC2, RBP4, CNPY2, EZR, ATF3, CEP112, ZNF608, CAPZB, USP8, RBM39, IFI6, IMPDH2, BRD8, NSRP1, BCAP31, MFAP1, PPP1R21, ACIN1, PHF3, PRPF40A, TAOK3, LRPAP1, MTIF3, GLRX, C1orf35, TUT4, LAMB1, NBEAL2, HNRNPA2B1, EDF1, CDK11B, PBRM1, PARP1, MYH10, BCLAF1, PLXNA2, MRPS31, NINL, AMBP, TRIP11, THSD7A, ROCK2, XPA, SH3GLB1, SON, MTDH, ING5, RPL27, RRP15, SRA1, ZCCHC17, SUPT16H, IQCE, KRTCAP3, EGFL7, PWP1, TMED9, OS9, IK, ATP5PO, RABEP1, MSANTD4, SYF2, NDRG1, ZMAT2, SURF6, SUCLG1, NFRKB, SSRP1, AP3D1, COPS6, MAP9, CASP8AP2, RAB11FIP1, SLC7A2, ZNF33A, MAP1A, ASH1L, VKORC1, BMS1, CRCP, SEL1L, BAZ2B, CIB1, KPNB1, RABL6, FEZ2, USH1C, ZBTB38, PTTG1IP, PIBF1, PCNT, ITPA, SCAND1, GPRIN3, KIF13B, SETD2, WBP4, CD55, RPLP2, HOOK3, TMX1, PCP4, G0S2, UGGT2, EMC4, FFAR1, ERP29, EHBP1, IWS1, RUVBL2, GLG1, PHAX, FOXA2, PCSK2, TSLIG1, KRT19, RSBN1L, LARP1B, MYO6, STIP1, SDHB, FBXO17, YIF1A, NIPBL, SYT7, UPF3A, WASL, NEMF, CHD1, MIA3, PDK4, FNBP1L, CCT6A, DDX55, CD320, COL27A1, MRPL23, DNAJB11, HNRNPM, MAP7, IGF1R, PRPF6, SMCO4, TRIM44, HSDL2, TMEM37, USP10, MIER1, SSX2IP, ANP32A, TOMM20, NFKBIB, SLC7A8, MPHOSPH8, ORMDL2, CAMLG, REV3L, FAM227A, EIF2B3, ANP32E, PAPOLA, AGPAT2, CERT1, DAP3, EIF4EBP1, ZFC3H1, BDP1, KMT2A, MTMR7, SYNE1, PKIB, H1-0, ING2, PSMB6, SLTM, SMARCC2, RPS20, WDR70, TMEM190, MRPS5, RPS6, MTF2, CEP350, NAXE, ZNF830, TCEAL3, CHMP2B, RAB29, ACVR1C, FKBP3, NEDD4L, COX4I1, CCDC174, SFSWAP, KMT5B, TXLNG, UNC13A, CANX, SLC14A1, AUP1, GPALPP1, EPRS1, PSMB7, ZCCHC7, NDUFB9, MTIF2, MLEC, SVBP, EML4, FAM120AOS, PGPEP1, HNRNPR, PSPH, NOP58, H2AJ, ZNF638, IL6R, REXO2, CSPP1, TMEM205, LSG1, DENND5B, PCDH7, DHRS4, PAK1IP1, RNF157, BCAS2, CCDC50, SRRM1, HMGN5, CFLAR, DDX3Y, KIF19, GTF2F1, DNPH1, REXO4, RGL3, BOD1L1, GIGYF2, RPN1, UBB, MFSD6, H1-2, FAM204A, MYO10, TLN1, RUFY1, PLCE1, VPS4B, CDC73, UBE2Q2, ETFDH, TMEM132B, R3HDM1, ABCD4, EBNA1BP2, TTC1, ACOT13, RPL13, RAB3GAP1, FBXW7, CEP290, SNRPD2, IQGAP1, EIF2AK4, RAB17, YIPF5, SH3KBP1, GABARAP, MYSM1, IFT74, MYL12A, TMEM141, MRPS35, TUBGCP2, RIOK1, ANP32B, EPHA4, SLC4A1AP, DNTTIP2, ZCRB1, TSR2, CHD7, CEP104, NCOR1, TRA2A, UBE3A, SMC2, BRCC3, DYNC1I2, NANS, DDX1, ERBB3, SEC62, SMC5, CLGN, EPCAM, NPM2, ROCK1, NRDC, DNAJC21, PNN, ICA1, PDIA6, RACK1, TAF3, SF3B5, CDK5RAP1, NAGK, CACNA1D, PCLO, ZNF106, CACYBP, GADD45GIP1, GSTM3, AHI1, NCALD, XPC, APPL1, IER2, ST6GALNAC5, TCERG1, HSP90AB1, ABCA3, RPL23, DDX42, PSME2, MYO3A, ERICH1, PLCB1, MED8, HSP90B1, ACAA2, PLAC8, CTCF, CLIP1, SDF2L1, MANBA, H3-3B, CEP57, PPP1R7, RIMS2, NRDE2, TARS1, SPAG9, SERPINI1, CALM2, ANKRD36, KMT2E, ZNF292, LIPC, LIMA1, RNF216, PSMA1, CEP63, IDH2, ANXA10, CADM1, NOP56, SPAG1, EIF3M, EIF2S2, PAPSS2, DST, RNASEH2C, NDUFS3, LDLRAP1, OFD1, ITSN2, CHD9, CHD8, YME1L1, ATP5MJ, VWA5A, ERLN, ATP5PD, COMTD1, ANG, FBXW5, TPP2, HPS1, DYNC2I1, DNMT1, FFAR2, TTC3, PEBP1, PTRH1, ASPH, MRPS15, KTN1, HDLBP, H4C3, CTSA, UBXN1, SMNDC1, NAPG, VHL, DMAC1, SMIM30, FYRD1, TNFSF10, EPB41, BTN2A1, DEK, ATRX, GOLIM4, CHGB, CEP164, KDM5A, ERC1, LMAN1, ABHD11, PDS5B, LBH, CDH18, ATG101, CHD2, DDX21, ARHGAP6, IGF2BP2, NOP16, HSP90AA1, HS6ST3, MRPL27, GRIA4, NBL1, ILF3, UPF2, ARGLU1, TMEM260, LUZP1, RNMT, CAST, GDAP1, LEO1, OPTN, TERF2IP, HLA-B, FBXO9, NEUROD1, RPL4, RPP38, RBM25, MMADHC, APOC3, RFC1, PSMD10, GPX7, HOOK2, RANBP1, SNRPC, RASSF6, TAX1BP1, ECH1, CBX3, SCAF11, RRBP1, ANAPC11, HSPA4, ARHGAP18, GNPTG, PLCXD3, CELF4, ECI2, PRXL2A, RPS16, DNAJC2, SNAP29, NOP53, TCEAL1, SRRM3, PIH1D1, UTRN, MRFAP1L1, C6orf89, ARID4A, PCSK1, MBOAT2, RPS5, UBE2G2, TIMM50, GPATCH4, NEK1, EIF3J, SPON1, MRTO4, HTATSF1, ZC3H8, GUSB, ODF2L, COMT, SRPRB, PPP1R15A, GCG, ASAP1, PSME1, MTUS1, PPY, YEATS4, MEA1, TMBIM6, ARHGAP10, ABCF1, UQCR11, RBM10, TCF25, DPH3, BRI3BP, CLINT1, UBA52, MED25, CALD1, RBM6, HLTF, ZC3H15, CCDC137, AGT, YBX3, FXR1, AKAP8L, DNAJC8, RPS17, DDIT3, NAP1L1, FAM177A1, SELENOS, IFIH1, B2M, RBM5, FOXP1, CD2BP2, GTPBP4, TOPORS, SLK, NKTR, COMMD4, GGH, PSMD7, PRP4K, PSMA4, RPLP0, EXOSC10, CBR1, ATXN2, HNRNPU, WLS, SNW1, DUSP4, KIF16B, KCNMA1, RSRC1, PA2G4, GDF15, RBMX2, RPAP2, STRBP, ATP2B1, NOLC1, NAAA, DFFA, UQCRC1, NUCLEOLIN, TRPT1, TAF13, PMAIP1, WDR73, YTHDC1, TAF7, HSPA5, DCAF5, GNL3, RPN2, ACAT1, FRA10AC1, BCCIP, CNBP, TMEM176B, PLCB4, CPSF2, MTG1, ARID5B, ENOSF1, FAM114A1, PDAP1, NUB1, GRB14, ARHGAP5, MTRFR, SRPK2, PHF20L1, PDCD4, IGFBP3, TPM3, ARPC2, PNISR, UPF3B, PPP6R2, SMARCA1, GPATCH11, CD63, ELOA, SNRNP25, DNAJC7, PCM1, SCG3, ITSN1, NOSIP, PLIN2, FUS, VMP1, PBDC1, FKBP11, NHP2, FBL, C22orf39, MAPK12, SDAD1, CCDC112, SPATS2L, ARID4B, FAHD1, AIMP1, SRSF11, PLIN3, HADHA, RB1CC1, PDIA3, CFC1, LRRFIP1, SPAG7, DSP, SYNGR2, PHPT1, RSRC2, HDAC2, SAP30BP, VSTM2A, ANK2, TSEN54, MRPL14, YAF2, MEGF9, IGSF1, PCYOX1, COA3, CALM1, CCDC25, CWC15, ETFA, TCOF1, TMF1, SMC1A, DSTN, PSMC3, RMDN1, CALB2, ZC3H18, LYRM2, MPHOSPH10, RNF214, CNNM1, NPC2, HSPD1, SRRM2, SSB, STAT3, CCDC12, ANXA5, LMAN2, SHOC2, ACSS3, PHIP, NFKBIA, ADK, TENM2, XBP1, MESD, ATF4, ATP5MC2, HEBP2, PROC, ZNF326, TAF1B, C9orf78, MRPL24, TCEAL5, CXCL8, AFG3L2, YWHAB, PSIP1, C12orf43, USO1, PDCD11, RIF1, SMARCA4, DENR, BBX, NDUFB8, ERLEC1, CCDC186, POLR2E, CCDC47, SMC6, NUP88, EWSR1, ZNF75A, ZFP36, SERBP1, HP1BP3, MRPL21, NUCKS1, ZMYM5, RAB3B, SUGP2, AKAP13, GOLGB1, NOL8, BUD23, LUC7L, MRPS14, CEP78, MAP4, NPHS1, METAP2, ARHGAP12, LHPP, GRIPAP1, EXOSC4, PPP1R9A, TIMCC, TSPYL2, RIOK3, USP48, ZKSCAN1, CLTA, MACC1, SAFB, KIF3B, SPAG16, ACADVL, RBBP6, SUPT5H, EIF2B4, NKAP, TCEAL2, RAD21, NR4A1, IGFBPL1, GADD45G, KDM1A, PAF1, PHTF2, DYNC1LI2, PPM1G, CEBPZ, KDM5B, MUS81, UBE2K, STAU1, ST3GAL5, GINM1, LIN7A, PRPF38B, RPS14, ARL13B, CFDP1, NFATC2IP, SST, SRP72, SBNO1, REEP3, XIAP, SMARCA2, ICE1, DUSP23, GMNN, SOD2, DDX50, JMJD1C, C12orf57, RPS11, ATP1B1, PDZK1, CNTRL, KLF10, FSAF1, ANKRD39, TCEAL4, UROD, CDC5L, CTR9, ZNF395, MYL6, QPRT, MED19, TCEAL9, NOL7, CCAR1, CIRSR, RALA, U2SURP, ANKRD12, IER3IP1, GADD45A, CWC27, RDX, MBD4, ELAVL2, RABGAP1, CCDC88A, TIA1, CDC40, COX6C, PPP1R1A, SEPTIN7, CCND1, DAAM1, PELP1, RPGR, CCS, ANKRD26, RSL1D1, TMED3, GNL2, COTL1, TMOD3, HSCB, ATP5PB, RBM17, ORAI2, LRSAM1, HNRNPD, BECN1, LPIN2, KIF5B, NDUFV1, TPM4, CCDC30, CACNA1A, PRKRIP1, SCG2, TERF1, RPL19, MRPL1, PPFIA1, USP1, PHGDH, PPP1R3E, RWDD1, BCAT2, MLLT10, TGS1, GLTPD2, DNAJC15, TMEM236, EEA1, HSPH1, SEC13, CCNL1, PSMB4, GOLGA2, LARP7, MLXIPL, TTF1, KIF3A, TDG, DZIP1, PAK1, PSMD1, RNF213, CD2AP, ATP5F1A, TPM1, MANF, GATAD1, RBM28, RALB, SMARCC1, UBXN4, SREK1IP1, ATG3, PPFIBP1, SREK1, PPIB, SCAPER, GCC2, EDN3, RPL17, CYB561, ESF1, NIFK, YY1, MRPL16, RTF1, IGDCC3, TPGS2, GOPC, SLU7, CTSB, RTF2, BRD3, PQBP1, MSL3, MMAB, MAN1A2, SRPK1, APOA1, EMC3, CCDC66, RPL13A, BAZ1B, PHACTR2, MDN1, MLLT3, KNOP1, SAFB2, TOP1, MRPL48, HILPDA, JAKMIP2, SLC2A6, PRRC2C, THRAP3, PPIG, PIK3R1, SPINK1, SENP6, BPTF, SEPTIN11, TPR, SLC39A7, MYDGF, SUPT6H, TPPP3, FUBP1, HOOK1, EBAG9, NEFM, TAF1D, CCDC43, HMGB3, PFDN4, SPTY2D1, ETFB, SYNJ2BP, CYP20A1, RAD23A, UBN1, IMPA2, SDF4, NGRN, COX5B, GOLGA3, PAK2, TRMT10C, MRPL55

Column: 12864_2024_10013_MOESM4_ESM.xlsx-Alpha_DEGs-Unnamed_22
Genes (836): RPL29, DHCR24, CRACR2B, ARID1B, RABL6, PSMB7, ATF4, ASPHD1, ADAR, INS, RPL35A, EIF3L, RPL10A, RPS24, SYT11, GON7, SPRED3, FBXW11, COX17, TMED10, CAVIN3, TMSB4X, UBE2D3, TSPAN7, CDK6, DNAJC4, RAB11FIP1, PAXX, PCSK7, NTRK3, RPN1, TOMM7, NPM3, MRPL23, CRELD2, MAN2A1, USF2, RPL13A, WSB2, COX6A1, NSG1, RPL26, SCARB2, FBH1, TZMP1, SVBP, TUBB2B, LYRM4, NDUFA11, FAU, PPP4R3B, C3orf80, HS6ST3, PTOV1, IDH2, THEM6, ATP5F1D, HDGFL2, LPP, NKAIN4, RPS6KA3, EDARADD, DCC, RPS27, HLA-A, ILRUN, RWDD1, AAK1, IFI27L2, SAT1, GPI, CACNA1A, MTIF3, ELOB, FOXP1, COX8A, PNMT, RPS7, IGF1R, NICOL1, SCAMP5, MIA2, TMEM200A, NPTX2, HPS1, UQCR10, PTGER3, RNASEH2C, PFN1, PRR13, EIF2S2, GNG3, ETV1, CD74, HSPB1, HMGB3, REEP3, CCNQ, UBE2F, GAST, DGCR6L, GPX4, SLIRP, SSU72, NDUFAF8, GLG1, CHCHD10, MYL6B, ZNF580, GDF15, TMEM183A, SMYD2, NELFE, RPL12, RPS13, CEP126, PRXL2A, PILRB, ATP2B4, SV2A, FABP3, PCBP4, CTSZ, LBH, CIBAR1, YBX1, RPS23, ZFAND5, CMIP, RPL14, BMP2, RPS4X, RPL19, DMKN, TMSB10, GNB2, YWHAZ, SURF4, CKS2, GPS1, CASTOR2, ELOVL4, TUBB2A, TMEM47, RPS6KB2, BRI3BP, GRIA4, GPAT4, STMN4, RABGGTB, TRAPPC1, COTL1, JPT2, ITGB1, FBL, ERO1B, GABARAP, CISD2, ERO1A, MZT2A, PGF, IRGQ, UQCC3, RPL23, RPL4, SLC18A2, PFN2, TPH1, PWWP3A, SUMF2, SCG3, RPS27L, RBM47, COX5A, GYG1, PYM1, PLAAT3, NFKBIL1, PLPPR5, UQCC2, ELOF1, MRPL12, APOC1, BEX5, UQCRB, TMEM160, CYREN, GRIN3A, CD24, GDAP1L1, GAL, MTREX, UQCRQ, NAA10, RPL13, PRSS1, RPS15, RPS5, DMAC2L, TMEM132A, MRPS15, RPS12, PEMT, PLCXD2, TCAF1, PSMA2, EPN1, SMCO4, RPL10, FGD4, TMEM219, NDUFA3, HSPBP1, MED28, RPS20, NOAZFP, RTL5, MRPS18B, RPS15A, MAPK6, CDKN1A, ARL4C, ARID3A, RPL18, MESP1, PLPPR1, CYTH2, CHCHD2, FAM234A, SLC6A19, ZDHHC12, UQCR11, ARFGEF3, MPST, CYCS, PGAM2, SARAF, BBLN, RPS29, SST, SUMO2, TBC1D4, NIPSNAP2, MLXIPL, EGFL7, C2CD4A, RAB3B, MAGI2, RPL37, TASOR, SGMS2, C6orf62, FAM174A, C11orf71, TMA7, ST8SIA4, PRRC2A, RPLP2, RPL21, TPPP3, TLE6, GHRL, SRM, DPEP1, PIGS, MTHFD2, ASAP1, HDLBP, FUS, SMIM29, RPL31, IRF2BP2, SLF2, IFI6, P4HB, C5orf24, GPX2, GPBAR1, TLCD4, MRPS16, QPRT, RPLP0, NDUFS7, DEPP1, ADCY1, COX7C, RPL36A, TIMM17A, DNAJC15, HSF1, MTLN, ROBO2, NDUFA1, HEPACAM2, IGFBPL1, TRIM56, PIP4P1, TMEM132B, RPL6, CDC42EP3, RPS10, AGPAT2, APOE, SQLE, MANF, RPL28, HS6ST1, GLS, NOP53, ISOC2, B4GAT1, FTH1, PRELID1, ATP5F1A, ACLY, TLCD3B, ATP5F1E, SMARCA4, SLC7A8, NEFL, CAMK2N1, CSRP1, RPL27, NOVA1, TMEM14A, ELAVL2, RAB1A, ABCF1, CD99, PPP3R2, COXFA4, RBBP4, TUNAR, TMEM65, GLRX, OXTR, PSAP, SEC61G, GAPDH, EIF4A1, CYBC1, PFDN6, GAMT, SEPTIN6, TMED8, C2orf68, SNRPE, APCDD1, ATP2A3, SELENOP, ZNF358, TAGLN2, SNRNP25, SLC25A6, MYDGF, LDLRAP1, EPHA4, RPL18A, PCBP2, MTDH, GPX7, RASA4, HNRNPA1, SURF2, EI24, ITPRID2, NDUFA7, UFD1, COPS9, CISD3, COX5B, RPL22, RPL7A, EIF2S3, COX20, TMTC1, NUDT4, RPS3, SPON1, TASOR2, NDUFA13, UBA52, MTG1, TENT5C, HIPK2, RPN2, AURKAIP1, BOLA3, COA3, IER3IP1, RPL3, RAD23A, USP9Y, SCD, HLA-C, TMEM256, TCEA1, IGSF21, SYP, CLSTN2, RPL7, SMIM10L1, AMBP, LRATD1, BAG6, KRT8, MCRIP2, H2BC5, XBP1, RPL8, RADX, TPP1, ACTB, RPS2, CD99L2, GATD1, MRPS11, RNF167, MGST1, RFLNB, GAP43, DIPK1B, GAD2, TFF1, CELF4, RPL23A, NR0B1, COX7B, SHMT2, MMP24OS, NAXE, EIPR1, TMEM147, PTPRN, PCP4, RPH3AL, MRPL58, MTHFS, SMC4, PNMA3, ATP5PO, ELP5, PDK3, ISG15, RPS17, ATP5PB, NFASC, RPL38, LPAR1, CACNA1D, ATP5MG, A1BG, CD164, POLR2L, RPS11, RPL35, SIGMAR1, RPS27A, RPS6, IGF2, RPL34, MLF2, CDK16, LMO2, COX4I1, RPS3A, LSM10, HEBP2, FAM20A, C14orf132, SNRPD2, SHTN1, GPX3, FAAP20, PPP1R1A, ATP5MJ, RTL8B, LRCH4, SSR1, LY6E, MTERF4, ERGIC3, CFAP65, ADA2, UQCRH, RIDA, BORCS8, NME4, AACS, TMED2, H2AJ, PPP4R3A, ADGRG1, ATP6V1F, RCAN3, RPS16, NHP2, DPYSL2, PRSS2, AKR1B1, SPRING1, TUBB, ZNF467, LY6H, ANXA6, EIF3F, MRPL14, CSNK2B, FBXW5, PDLIM2, VAMP2, ARHGDIA, TNFRSF21, IGFBP2, DOP1B, DYNC2I2, NDUFB1, ATP5MK, FXYD6, SLC25A33, ACBD6, SYT7, MAL2, PSMA1, RPL11, IRF9, KIF19, ZNF503, PAX6, CRYBA2, NBL1, PLCXD1, SHISAL2B, ASPH, RAC3, ST6GALNAC5, TENT5B, CXCL8, PLPP5, PRELID3B, SMIM32, EEF1D, BRI3, SAMD5, HIGD2A, SLC33A2, SEPTIN1, LASP1, PYY, NCBP2AS2, SEC61A1, NAV1, MLST8, PRXL2C, NOP10, ATP1B3, NDUFB8, KCNH5, TENM3, PCDH7, PPP6R1, RPL24, ARG2, ITGB1BP1, HMGN4, BANF1, NDUFV3, AKT1S1, PLS1, P3H4, COMMD6, SEPTIN9, RAB17, IAPP, ERLEC1, ATP5ME, FTL, ATP5MC2, CIAO2B, MAPRE1, RO60, SLC25A39, RAD21, ROMO1, CNFN, TMEM236, NDUFB7, ADIPOR1, PNMA8A, RTL8C, CLIC1, NNAT, PDXDC1, APOA2, EIF3E, S100A6, FLOT1, GLTPD2, CFAP410, RACK1, CNPY2, ST3GAL5, TMOD2, RAB11A, EEF2, NDUFB9, NOSTRIN, F12, MAGEL2, MAB21L4, DBP, B3GALT1, PET100, DMAC2, PARVB, CDV3, KCNMA1, HACD1, ACAP3, COP1, PTP4A3, ARL6IP4, KHDC4, RPL41, FDX2, PLPBP, BMERB1, ORAI3, RPS25, FAM219B, DMAC1, RPLP1, NR0B2, BLOC1S1, METTL26, SLC12A5, HNRNPA0, SPATS2L, MRPL41, PGD, SERF2, PTPRN2, ATP6V0E2, CHMP4A, MMUT, SLC25A1, TERF1, YWHAG, TMX1, DUSP3, EEF1B2, TDG, CLDN4, SYNDIG1L, GUK1, GSTA1, AK6, MDK, IMPDH2, NME1, OPCML, JPT1, EIF4EBP1, MYO10, RPL15, CALM3, TAF9, HDGFL3, TFF2, CA11, PDIA4, OXA1L, NBEAL2, SLC66A1, SNU13, RAMAC, SH3KBP1, CANX, FOXA2, NRDC, SLC35F5, CERS6, RAD23B, FLCN, CFAP298, UROS, EDN3, NEUROD1, MDM4, SYMPK, UCP2, NPC2, KCNK17, PIP4P2, CTNND2, NDUFV2, INSM1, OST4, RPL39, CFAP36, TPD52, TCEAL5, SMIM30, RTL6, RPS8, FKBP8, TP53I11, C12orf75, GALNT13, ASCL2, RAB3A, TPT1, CFL1, LOXL4, RFLNA, TSPAN14, BORCS7, PPY, PFDN4, RPL32, CCNG1, RPS28, LSM4, FEV, KDM5B, SERINC2, ATP5MF, PPP1CA, SELENOI, PPDPF, GTF3A, TSPAN1, CALB2, PCBP1, FNIP2, RPL27A, NETO1, MIGA1, CCNI, RBMX2, RPL36, KIF1A, ALKBH5, C7, SMS, STARD10, IAH1, PLPPR2, ACVR1C, SYT13, NEURL1, WIPI1, COX7A2, VIM, GRM4, WLS, PRDX5, LRP4, RPS18, MLLT11, OPRD1, CSGALNACT1, SRD5A1, RPS9, OGA, ETFRF1, GGH, EEF1A1, BAALC, OLFML3, NTS, STMN2, ELF3, FGF18, GLMP, DUSP23, TMOD1, TENT5A, PKN1, EML4, DCPH1, C19orf53, MRPL21, ANAPC11, TMEM33, CSNK1A1, PCNX4, NUDT14, ATP2A2, HACD3, HRK, HIF1A, FAM174C, LMO1, HMGA1, RPL37A, ISL1, RPS14, UQCC5, PRAF2, ATP1B1, GUCA2B, STX3, COX6B1, C12orf57, RAP1B, TMSB15A, RHOC, CD200, YWHAH, RPS21, RPL9, MZT2B, CARD19, DENND10, RETREG3, SH3BGRL3, DNPH1, ELOVL5, CDH1, MAP1B, SPNS1, HCFC1R1, UQCRC1, P3H3, NUP58, ATP6V1A, WASHC4, VPS35L, CZIB, RPSA, RPS19, SDHAF3, ZDHHC14, SHISA5, DUSP4

Column: 12864_2024_10013_MOESM4_ESM.xlsx-Delta_DEGs-Unnamed_1
Genes (942): DNASE2, MEIS3, EIF6, COX7A2L, TXNL1, LYRM1, TMBIM4, HACD3, MRPL28, MYDGF, ARLN, LRP11, PLEKHJ1, TMEM160, NDUFC1, BRK1, POLR2K, MDH1, KLRC2, IDS, TLCD4, ATXN10, CFAP20, DMAC2, PTPRS, MTX2, NAXD, IFI27L1, CCDC85B, CHMP2A, TM4SF4, SELENOH, CZIB, MAP2K2, NCBP2AS2, ARPC1B, ETFRF1, RAB27A, PPA1, FCGRT, TRAPPC4, ZFYVE21, ATP6V1D, ONECUT2, CDKN1C, CSRNP3, CIAO3, FBXL15, PGAM1, WASL, GAPDH, IL10RB, PPP2R3B, SNRPD3, PIP4P2, BOLA3, OPTN, FDPS, COMMD10, CAMK2N2, BRD3OS, RPS26, DAD1, CLEC11A, BUD23, EEF1A2, PGRMC1, PDLIM4, MMP24OS, PPFIA3, SLC12A5, PLAC9, KRT18, SLC2A4RG, DRAP1, TIMM13, IRX1, ATG10, GRK3, MAGEH1, UBL5, ATP6V0B, ACYP1, MGAT4B, REX1BD, CLU, ACAT2, SCG2, RFNG, LIN7B, CYP46A1, FXR1, MSMO1, MTERF4, OBSL1, PCMTD1, RBX1, ARX, TMEM106C, DBNL, GLT8D1, ARFGEF3, SDHAF3, HACD1, GRK2, TIMM8B, ISOC2, VPS37D, RNF187, NPW, RASSF7, ECHDC2, ATP6V0E1, FOSB, SNRPN, MRPL40, CFAP300, PROC, HMGB1, BIK, TPGS1, NDUFS4, SERPINA1, CD59, MPC2, SSBP1, HYI, CD151, TIMM29, GCG, TMEM238, CYREN, TUSC1, NDUFB3, MED16, ADCYAP1, RETREG3, ELL2, XTBD1, MGMT, PPCS, FKBP2, GPX4, SMIM1, SRCAP, FSIP2, GAMT, ITM2B, CD36, MZT2A, GFUS, SKAP2, B4GALT7, COMMD1, GADD45G, UBE2S, PFDN2, RPL30, RBIS, CCNQ, ATP5MJ, UCKL1, EPCAM, PDE3B, ATP5PF, SH3BGRL, DEAF1, PRDX3, ATP5F1D, LRRC10B, MTREX, SVBP, SRI, EGR1, UQCR10, IFI27L2, ATP6V1F, DDRGK1, ANTKMT, ECPAS, PDZD11, TAF10, DCXR, DPM3, DCPH1, NRCAM, TMED3, CKS1B, SIL1, SNU13, COA5, SLC66A1, JMJD8, NAA38, HDDC2, IFT57, PIGF, PGLS, HMGCS1, PGAP6, PLPPR1, PRMT9, MTCH1, FMC1-LUC7L2, NHERF2, GLB1, MRPL17, SCGN, GLMP, GIPC1, NDUFS8, IGFBP2, SMIM26, TMEM175, TLE5, ISYNA1, MRPL34, ST6GALNAC6, ZFTRAF1, ING4, PLPP5, PTMS, PSMB3, BSG, FMC1, NDUFC2, RNF7, SMIM20, FKBP8, PLPBP, STUB1, FBXO2, NLRP1, METTL5, CPB1, TCEAL3, NUDT2, HAGHL, CD63, TXNDC12, TUSC3, CARD19, MTLN, TMEFF2, TMEM176B, HSPA8, GABARAPL2, UQCRH, TGFBR3L, NDUFA1, ACTR10, GTF2H5, BAX, PCNX4, C19orf53, KDELR1, ECHS1, LAGE3, ARL16, ENY2, ANXA7, SERPINI1, SARAF, PSD, CFAP97, GINM1, LRPAP1, P3H1, ANXA4, MGST2, CITED2, BLVRB, SOX6, VPS25, AKR7A2, TMEM86B, ELOB, NDUFA13, LDHB, FLYWCH2, HRAS, PSMA5, COQ9, EVA1B, ARPC3, NAPRT, PARD6A, HDGFL2, ATP5F1E, COPS5, NFAT5, HMGN2, LMO4, TGFB1, THYN1, H2BC21, NAA20, LYSMD2, PALLD, RPS17, PLS3, DNAJB6, STK16, CDH13, IFT25, NENF, DHPS, COX6C, CLTB, UBE2M, ELAPOR1, KIF12, MRPL43, FAAP20, GPC6, SRSF9, CMC1, TMEM54, PSMB2, TOMM7, WNT4, EDF1, HINT2, KRT10, TMEM203, COX17, HMGCL, TMEM107, CFAP410, ZNHIT1, C12orf75, CMTM8, TXNDC17, HEXD, SPATA2L, MCUB, RIC3, SELENOP, ERP29, NSMCE3, RPL24, HOPX, CYBC1, COX14, P3H3, MRPL18, SPART, NMB, DYNLT2B, OCIAD1, COMMD9, RAP1GAP, IGFBP7, CXCL1, FAM241B, STX16, BEX2, GMPR2, RAB32, NACA, HTRA1, LAMTOR1, NEDD8, MZT2B, GUK1, AP1S1, RMP64, HAGH, RAN, CD46, DBI, ERI3, COX7B, GCSH, NDUFA3, CYBA, LRATD1, DENND10, POLR2C, TMA7, CDC34, NRDC, PNMA2, SCG5, ARL3, AMT, TMEM59L, CTSA, EIF1B, DIRAS3, EIF5A, NDUFA10, PLPPR2, PPP4R3B, RGS3, SDC2, ELF1, TIMM17B, ACOT7, TMEM70, RPL5, NDUFA6, B3GNT8, SCRN3, CERS5, VPS29, H1-2, APOC3, DISP3, MTRES1, SGCB, C1QTNF4, SUCLA2, MICOS10, TUBB4B, PON2, DIPK1B, NDUFB11, SSBP4, BORCS8, ARHGDIG, PPIA, PDRG1, PEX2, FOS, IDI1, TCEAL7, BEX3, PIP4P1, SEZ6, NPNT, LAMTOR5, NSG1, ILKAP, HMGCR, HPF1, MINDY3, F10, BEX1, PPP1R37, UFD1, C1orf122, CFAP298, TP53I13, ATP5MC1, SAP18, RPL28, ZFAND2B, MYG1, TXN, HAX1, PTP4A1, ABLIM2, MED10, PRDX4, MRM2, ASAH1, PHLDA3, C1orf53, KCNJ3, DHRS2, CHMP5, HYAL2, KYAT3, PRMT1, POMP, OARD1, ELOVL1, ACYP2, EGLN2, PRELID3B, PET100, HINT1, ZNF593, ADA2, NBDY, TMEM59, NUTF2, ITM2C, SMDT1, CCND3, ATP6V1G1, CFAP36, CEP15, INTS3, POLR2I, CHST9, ALDH1A1, SHC2, GCHFR, ZNF414, CSTB, PRDX2, ATP6AP2, DUSP26, MKKS, COPZ1, TMEM230, PYURF, PCP4, CALY, BORCS7, HEXA, GLS, TSPAN3, DPP4, MIA2, UTP11, ALDOA, TIMM22, DEGS1, SOD1, GPIHBP1, KCNK16, EIF1AY, CNIH2, SPINT2, ODR4, YPEL3, TMEM130, SMIM7, SLC25A11, CST3, COMMD6, CTSL, ZNF644, PFDN5, NIPSNAP2, TCAF1, SUMO1, NDUFAF3, PTGER3, PLP2, MTHFD2L, KRTCAP2, SPAG16, COPS9, ZNF91, DYNLT1, ADH5, HSBP1, KRIT1, MAB21L4, NINJ1, ZFPM1, AGO2, TXNL4A, CHURC1, MVB12A, NDUFS5, RCC1L, NAT14, CARHSP1, CD81, LSM7, HSPE1, SRP9, SNRPG, NICOL1, SAMD1, ATP5IF1, PIGT, PPP1R14B, ADGRG2, EGLN1, AQP3, VTN, UQCC2, FXYD3, SUSD4, NDUFS6, KCNMA1, IFT43, ACP1, PSMD8, CERCAM, PON1, ISCA2, DPP7, TUBA1A, SMYD3, PEG10, MACO1, PRR4, MAZ, MAML2, DGCR6L, COQ8B, SGSM3, RPS27A, SNAP25, ATP5MF, RASD1, SERPINF2, DDT, C12orf76, SRP14, SLC39A1, RCN1, CEP126, ERG28, RALYL, TMED1, TMEM222, MAMLD1, UBC, RRAS, AP2S1, BTBD17, GSTO1, MRPL51, TM2D1, NDUFB7, RAD50, PDCD6, NME4, CEP295, NDUFA2, GPAT4, SLC7A14, UBE2V2, SELENOM, PCNX1, PLCXD2, CHGB, ZFX, MVD, WAPL, CHID1, GDF1, GON7, S100A13, POLR2L, ZC3H11A, SRSF7, MRPL58, C21orf58, HMGN3, RAMAC, SEC11A, FBXL2, PSMB1, VWA1, LRRC24, NRXN1, CNKSR1, PTPRF, HDHD5, UQCRQ, ZDHHC2, PTGES3, PTS, B3GAT3, PLD3, MEIS2, C1orf50, JUND, GPX1, WASHC4, MRPL19, CFAP70, SLC25A4, SLF2, FKBP1B, DPM2, YIPF2, SRD5A3, NECAB2, SPOCK3, POLR2J, PLAAT3, C1D, EXOSC7, SNX3, FTCD, CTXN1, SERTAD3, P3H4, SERPINE2, ACP2, CERS1, CASD1, ATP6V0D1, ZNRF1, ELOC, APOH, CDC26, MATR3, SLC66A2, LSM6, GLRX5, CPLANE1, PRDX6, DNAJC19, TM7SF2, ATRAID, MOB1B, DHRS4L2, RAB13, CLCN3, ZNRD2, TPST1, SMIM5, HDGFL3, KIFBP, NDUFA8, RAB25, AQP10, KMT5B, ALKBH7, LYRM2, ZNF706, IMMP1L, CCDC28B, NAPA, ATP5MG, UBE2B, REEP5, NUDT14, PIGP, MBNL2, BMERB1, GCN1, MRPL22, ADGRL1, RIDA, RAMP2, SLC16A9, S100A11, QPCT, BCL7C, CYSTM1, GTPBP6, DCTN3, TOGARAM1, PNMA8A, SIVA1, BCAM, PPP3CB, ERBIN, COX8A, MFAP4, SYNE4, ABHD17A, NDUFB5, NDUFAB1, DOK4, FAM229B, VPS28, HSP90AA1, NUBP2, RAB14, RXYLT1, BAD, TTC32, GTF2A2, NUP42, SLC71A1, PARK7, SKP1, ZDHHC12, POLR1D, NDUFA5, NDUFS7, HIGD1A, MYL12B, DEPP1, BTG2, PRDX1, TIMP1, ADAMTS6, SELENOI, PATJ, NT5C, CUTA, CISD1, MOAP1, P4HTM, MSRB2, PPP4R3A, ARF5, ERO1B, FTH1, AIG1, CIBAR1, FTL, HES4, PLPPR5, TECR, SWI5, LINGO1, UNC80, MIGA1, ATP5F1C, CCND2, WDR83OS, LDLRAD4, OXCT1, SLC30A8, ETFB, TRNP1, MRPL35, TMEM14B, GTF3C6, MAPRE3, PCSK1N, TIPARP, LYPLAL1, HSD11B1L, ANKRD13D, PHPT1, H2AC25, MCRIP2, PARM1, SPCS1, SYCE1L, APH1B, COMTD1, VSTM2L, ABHD14A, CFAP65, NUDT16L1, CXCL6, CHLSN, VMA22, PYM1, MMUT, ARHGEF10L, SUB1, VEGFB, COXFA4L3, SHTN1, SUPT4H1, TMEM208, DNAJB2, LENG8, ZNF580, DKK3, COX7A2, CDK10, RPS3A, FIS1, ECI2, METRN, BEX4, NUP58, ERO1A, DUSP15, MOCS2, TNFRSF1A, COPE, COQ4, PAXX, TSTD1, JUNB, NAP1L4, ARL1, SGTA, MAPK13, SSR4, NME3, EPS8L2, CRACR2B, GNAS, CAMTA1, FAM234A, CLDN7, LAMTOR4, PLIN3, MAP1LC3A, GALK1, TALDO1, SRPRA, RSRP1, CD47, H2AC6, PIN1, ARL2, UQCC3, HACD2, WASHC3, RPL26L1, GCLM, APRT, MRPL46, LETMD1, KGD4, NUCB1, MRNIP, TTR, MIF, C1QL1, ADGRL2, CHM, SH3GLB2, TZMP1, MTERF2, GC, DYNLRB1, ECI1, CAPSL, SUCNR1, MORN2, DPY30, CHCHD5, S100A10, MICOS13, MAGED2, MRPL49, NDUFA12, DZIP3, COMMD7, LSM3, ADGRV1, POLR1F, SPINT1, KLHDC8B, PRRG2, SMIM30, ORMDL1, CTSD, NPDC1, IQGAP2, ADGRG1, DYNLL1, ARL5A, PCBD1, ATOX1, TUBA4A, INTS11, AGRN, ACTG1, EGR4, NDUFB2, FAM174C, SF3B6, LSM2, PSMD13, UFC1, ATP5MC2, TPST2, SPTSSB

Column: 12864_2024_10013_MOESM4_ESM.xlsx-Delta_DEGs-Unnamed_8
Genes (634): CACNA2D2, INAFM2, AKT1, PURA, NR3C1, ATXN7, ARPC2, MARCKS, PPIAL4E, LASP1, NKX2-2, SUMO4, MYD88, EVL, PTP4A1, SMARCA2, HNRNPD, DDC, TMEM178A, GAREM1, MARCHF6, HNRNPA3, EFNB3, PTTG1IP, GRN, PTPRF, SLC44A1, SET, CLSTN1, XBP1, PKD2, SPON2, APOOL, USF2, SRPRA, MMUT, NECTIN3, CNOT1, CS, SFPQ, POLR2A, CANX, KDM5C, FOXP1, WNK1, TCEA1, MBTPS1, DCTN1, RBM4, RETREG1, TPT1, UPF1, CCT3, WASHC5, NAP1L3, CLU, DNAJC10, MARCHF8, U2AF2, PFN2, MAPK6, ATP5F1A, NEUROG3, SETD5, MGAT4B, VPS13C, GABRB3, PBX1, RIPPLY3, INTS13, RAB7A, JUP, PPL, UBL3, ATP13A3, GRK3, EPAS1, SELENON, TET3, RPL15, CNIH2, WAC, IDS, KIF5A, GOLM1, DCAF16, AMIGO2, SNX5, DNAJA2, PHC1, CRBN, REEP1, CENPB, SPTAN1, RDX, SOX11, TUBA1B, PROX1, EIF4A1, NAV1, RAP1GAP2, PCSK1, HNRNPF, PABPN1, DNER, RHBDD2, SGPL1, CNOT7, PXDN, CTNND1, EPG5, ADGRA1, HNRNPUL1, MED27, PCBP1, ONECUT2, PAFAH1B2, CBX5, RGMA, FOXA2, JAGN1, SHISA5, NEUROD1, INPP5F, CAPNS1, EDC4, CAMK2B, UBA1, IQGAP1, RAD23B, MIMS2, PIP4K2B, NSMCE3, PAPSS1, UBE2V1, BSCL2, UBE2L5, LINS1, UCP2, CSDE1, WBP1, MMRN1, YIPF6, ADD3, PEG10, EEF1A1, SEPTIN2, PGAP1, SIRT1, HCFC1, ARFGEF3, EDIL3, KIFBP, SAR1B, KHSRP, STRN4, ADGRL1, HIPK2, WSB1, CPE, SNRPN, SF1, DOP1B, SERINC1, CALM1, ARPP19, KIDINS220, DICER1, RWDD3, API5, COX8A, TUSC3, FZD1, EEIG1, UBQLN1, NUFIP2, PTPRN, CLOCK, PGAM1, LCOR, RYBP, DUSP8, SEPTIN9, UTP4, SMARCC2, ZFAND3, SCARB2, JADE3, SSBP3, SC5D, STMN2, ITGB1, DSP, C1QL1, PPP4R3B, ARHGAP1, GNB1, CSNK1D, LTA4H, NDST1, OGA, ANKRD36C, DPP6, IGF2, GTF2I, FBLL1, TXNDC12, EIF4B, MAPT, TRIM2, NKX6-1, RPA1, ARHGAP32, HM13, LMBRD1, RNASEK, HMGCR, MIA2, EIF4H, PARL, GOLM2, INA, PPP4R3A, XPO7, SYNJ2, A1CF, KLHDC7A, SEMA4B, CHST14, TMEM245, TMEM248, ARL5A, MTSS2, DNAJB14, ALKBH5, MSL1, SCAF8, RPS17, USP9X, OCRL, RTN4, ITM2B, LARP1, XPO6, SPIN1, CDH1, TERF2IP, HNRNPA0, FNIP2, SEZ6L, SLC39A9, FKBP9, KLF7, TEX2, RBSN, SPTBN1, GRAMD4, SPINDOC, KIAA0513, KIF1A, MAN2A1, MBTPS2, HNRNPL, MNX1, DLK1, FOXO3, SCHIP1, CERS6, HNRNPC, ACTN4, SDK2, TRANK1, FOXA1, SOX1, NSF, VOPP1, ADGRL2, TENT4B, CFAP97, ABL1, POU2F2, IRF2BPL, KMT5B, BACC1, HDHD5, YWHAE, FARP1, WRNIP1, PLD3, ZFP91, RAB3GAP2, NIPSNAP1, JADE2, TNPO1, UBE2QL1, CIRBP, SEMA3C, ATXN7L3, TMEFF1, CSNK2A2, ATP2B1, RPL17, TNPO2, SVBP, FURIN, MARCKSL1, HID1, MINDY3, PUM1, FAM89B, GLG1, KIF5C, ZNF451, KLC1, EI24, NLRP1, SARAF, POTEE, PANK3, CYB5R3, ZFHX3, CRMP1, TM9SF2, DAG1, TXNIP, ARID1B, ST13, NDRG4, PRKAR2A, HNRNPDL, SCRN1, FZD3, HSPA5, RAB2A, TSPAN3, POU5F2, COPB1, KIAA1191, COX16, NONO, TXNDC5, ZBTB20, STBD1, CELF4, MAN1A1, ELL2, TUBB, BMI1, TOP2B, PPP2R1A, ENOPH1, RAC1, SEZ6L2, APLP2, TXLNA, SND1, TMX4, CTSF, WDR83OS, GNS, NEXMIF, AK3, RPRD2, GLCCI1, CNIH1, EPHX1, SUSD4, SIX2, ATP6V1B2, RTN1, TSPYL4, PAM, PPIA, GRK2, ATP6AP1, MAST4, MAPK3, SCGN, CD164, TRMT9B, NME2, SLIT1, GNAI2, HYOU1, GCN1, AVL9, TRO, PLXNA2, RO60, RHOA, ARHGEF11, STMN1, UBB, CFAP20, ACLY, CLTC, UBFD1, RAB11A, P4HA1, TSHZ1, NREP, VEGFA, BCL2L1, KHDRBS1, ARNT2, MRPS24, RAB3B, C18orf32, HACD3, MAT2A, ELP1, XPO1, STK24, ASXL3, MAP4K4, SALL4, EIF4A2, CHGA, PLPPR1, HACD2, GCH1, CALR, ATP5MC2, ARID1A, ABCC8, TUB, KPNB1, ADGRB3, CDK2AP1, USP18, APP, PCNX1, ISL1, UBR4, CAMK2N1, ACTN1, PPP2CA, PLPP3, WASF3, CTDNEP1, GNE, PTP4A2, LLGL2, GOT2, TUG1, SIK2, HNRNPH1, SMIM10L2B, AFAP1, EIF4G2, SQSTM1, PPP2CB, SORBS2, SERTAD2, ATP9A, TMBIM6, TBCB, PNMA1, TMED2, CDC42, AP1B1, RBM15B, ZC3HAV1, PLAGL2, DDX5, GSR, SLC8A2, HP1BP3, ATP6V1A, MAGED1, ARL6IP1, NAXD, HMBOX1, AK4, BTBD2, AHCYL1, KCTD3, DDX17, VAPA, MAOA, SELENOI, RTL8B, CXXC4, SLC71A2, GALNT2, INSM1, IGF2R, PPP1CB, NCAM1, FOXP4, CD81, FBXO7, RDH12, CCNY, IGFBP5, RPTOR, PRORP, MXRA7, THAP12, QNG1, DDR1, DHRS2, ATXN10, IRX2, ELAPOR1, STAT1, MACROH2A1, C5orf15, PIP4P1, MED13, CMTM6, MATR3, TTC7B, ATP2A2, EIF4G1, TMEM87A, ABCC6, ARF1, DAAM1, PGD, RUNX1T1, BUB3, KAT6A, PAX6, YWHAQ, CADPS, ARID3A, PIK3R2, USP7, MPZL1, KRAS, BRD3, ACTG1, MANEA, RUFY3, GNG10, ACVR1C, CERS2, COPA, ENPP2, PRKAR1A, PATL1, APLP1, NBPF1, MIDN, COL6A1, PKM, RPS29, DCX, FBH1, USP5, USP11, CDKN1C, CCT7, ABAT, VPS35, BNIP3, HNRNPK, CXXC5, XRCC6, ADAMTS5, CNDP2, CALM2, MTMR1, EPB41L4B, SEC24C, PLPPR5, FASN, MOB1B, DCAF1, NDFIP1, OAT, CACNA2D1, MAPK8IP1, IRF2BP2, PRKACA, CBX6, HMGB1, KIF5B, BBS5, NPIPB2, IDH1, CD200, MAFB, MFAP4, CELF1, MORF4L2, FLOT1, FBXL16, RTL8A, PHB2, CBARP, UCHL1, RIPOR1, DNAAF5, ABI2, PJA2, GSE1, CAPZA2, CXADR, LLGL1, MRFAP1, H3-3A, VAMP2, NBEA, ABLIM1, LAMP1, QDPR, ATF6, DDX39B, NECAP1, DDB1, SLC22A17, AP2B1, PAK3, PLXNC1, TAF15, WASF2, NUDT3, FAM168A, FBXO3, RTL8C, ANKHD1, LPCAT3, LRRN3, PLSCR3, DCAF13, MORF4L1, PBX3, DPYSL2, CMIP, PTDSS1, USP22, FGF14
